Paper: PMC5203778
Source: Rummagene, which extracts columns of genes from supplementary tables. Genes are given as human symbols even where the study used another organism, and not in the table's order.

Column: evw236.nxml--Unnamed_0; supp_evw236_Supplementary_tables.xlsx-Table_S8-Unnamed_1
Caption: in Lm and 19 in Lvg, 5 of them were common to both species (**table 1**)  Putative Targets of Balancing SelectionGeneAQP9BCL3CYLDELK1EPS8IL17RDIL28RANBNNFE2L2PAFAH1B1PRDX6PRELID1RNF41SEC61A1SIGLEC1SOCS3SOD1TAX1BP1UBA52USP7AAMPAKIRIN2APPCANXCD40LGCEBPGGP5HSF1ITFG1KLHL6OTUD5PAMR1SQSTM1TAP1TRIM32
Genes (35): AAMP AKIRIN2 APP AQP9 BCL3 CANX CD40LG CEBPG CYLD ELK1 EPS8 GP5 HSF1 IFNLR1 IL17RD ITFG1 KLHL6 NBN NFE2L2 OTUD5 PAFAH1B1 PAMR1 PRDX6 PRELID1 RNF41 SEC61A1 SIGLEC1 SOCS3 SOD1 SQSTM1 TAP1 TAX1BP1 TRIM32 UBA52 USP7

Column: supp_evw236_Supplementary_tables.xlsx-Table_S1-Unnamed_4
Caption: Supplementary Data
Genes (728): AAMP ABCA1 ABCB1 ABCF1 ABCG1 ACE ACKR3 ADAM10 ADAM17 ADAM8 ADAMTS13 ADAR AGFG1 AHR AHSG AIMP1 AKAP10 AKIRIN2 AKNA ALCAM ANGPT1 ANPEP ANXA2 ANXA4 APOA4 APP AQP3 AQP4 AQP9 ARG2 ART1 ASS1 ATF2 ATF3 ATF4 ATG16L1 ATG5 ATG9A ATM ATP7A AVP AXL AZI2 B2M B3GAT1 BANK1 BATF BCAM BCAP31 BCL3 BECN1 BIRC2 BLM BLNK BST1 BTK C1QB C1QBP C1QTNF2 C1QTNF4 C1QTNF5 C1S C4A C5AR1 C7 C8A C8B C8G C9 CADM2 CAMKK2 CANX CARD9 CASP1 CASP10 CASP2 CASP6 CAV1 CBL CCDC88A CCL20 CCNT1 CD14 CD151 CD164 CD180 CD200 CD226 CD247 CD248 CD276 CD28 CD2AP CD2BP2 CD302 CD36 CD37 CD3E CD3G CD40 CD40LG CD44 CD74 CD79A CD79B CD81 CD82 CD99 CDH5 CDK1 CDK9 CEBPD CEBPE CEBPG CERT1 CFD CFH CFI CHGA CHST4 CHUK CIITA CISH CLCN7 CLIP1 CLNK CMKLR1 CMTM3 CMTM4 CMTM6 CNOT4 CNPY3 CNR2 COLEC10 COLEC12 COPS5 COPS8 COX20 CRIPTO CRKL CRLF1 CRLF3 CSF2RB CSF3R CSK CST7 CTCF CTLA4 CTNNAL1 CTNNB1 CTSB CTSH CTSV CTSW CXCL14 CXCR3 CXCR4 CYBA CYBB CYLD CYP11B1 CYP27B1 CYSLTR1 CYTL1 DAB2IP DCN DDIT3 DDOST DDR1 DDX1 DDX21 DDX3X DDX41 DHCR24 DHX36 DICER1 DLG1 DNAJA3 DNASE1 DPP8 DPT DUSP1 DUSP16 DUSP3 DYNC2I2 EBI3 ECSIT EDA EDN1 EGFR EGR1 EIF4E ELAVL1 ELK1 ELMOD2 ELOB ELOC ELP1 ELP2 ENPP2 ENTPD1 EOMES EPOR EPS8 ERAP1 ERBIN ERGIC2 ERN1 ETS1 EXO1 EXOSC3 EXOSC6 EXOSC9 F12 F2R F2RL1 F2RL2 F2RL3 F3 FADD FANCA FANCB FANCC FANCD2 FANCE FANCF FANCG FANCL FAS FASLG FBXW5 FGF7 FOS FOXA2 FOXJ1 FOXK2 FOXO3 FREM1 FST FSTL1 FYB1 G6PD GAB1 GAS6 GATA3 GATA4 GATA6 GDF1 GEM GFI1 GJA1 GLRX GLYR1 GNL1 GOPC GP1BA GP5 GPI GPR183 GPR65 GRN GTPBP1 GUSB HAX1 HDAC1 HERC5 HIF1A HPS3 HSF1 HSP90B1 HSPA14 HSPBP1 HSPD1 ICOS ICOSLG IDO1 IFI30 IFI35 IFI44L IFIH1 IFNGR1 IFNLR1 IFT54 IFT80 IGF1 IGF2R IGSF6 IGSF8 IKBKB IKBKG IL10RA IL12RB1 IL12RB2 IL13RA1 IL13RA2 IL16 IL17B IL17D IL17RB IL17RC IL17RD IL17RE IL1R2 IL1RAPL1 IL20RA IL21R IL22RA1 IL2RB IL2RG IL34 IL4R IL5RA IL6 IL6R IL6ST IL7R ILF3 INPP5D IP6K1 IRAK1 IRAK1BP1 IRAK2 IRAK4 IRF2 IRF4 IRF5 IRF7 IRF8 ISG20 ITFG1 ITGA1 ITGA2 ITGA3 ITGA4 ITGA5 ITGAE ITGAL ITGAV ITGB3 ITPR1 JAK1 JAK2 JAM3 JCHAIN JMJD6 JUN KCNJ11 KEL KHSRP KIT KITLG KLHL6 KLKB1 KRT1 KYNU L1CAM LAG3 LAMP1 LAMTOR2 LCN2 LEAP2 LEF1 LGALS1 LGALS2 LGALS8 LGALS9C LGMN LIFR LIG1 LIG4 LITAF LPCAT2 LPIN2 LRP1 LRRFIP2 LRRK2 LY86 LYST LYZ MAFB MALT1 MAP2K4 MAP3K1 MAP3K12 MAP3K14 MAP3K4 MAP3K5 MAP3K7 MAP3K8 MAP4K2 MAPK11 MAPK7 MASP1 MBP MCAM MED12 MEF2A MEF2C MELTF MERTK MIF MLH1 MLPH MLST8 MPL MRC2 MRE11 MSH2 MSH6 MSR1 MST1R MTA1 MVK MYB MYD88 MYL11 MYO5A NAMPT NBN NCAM1 NCF1 NCF2 NCF4 NDUFA13 NDUFS3 NECTIN1 NEU1 NFAT5 NFATC1 NFATC2 NFATC3 NFE2L2 NFIL3 NFKB1 NFKB2 NFKBIA NFKBIB NFKBIE NFKBIZ NHEJ1 NKX2-3 NLRX1 NOCT NOD2 NOTCH2 NOX4 NOXA1 NPTN NR3C1 NRIP1 NT5E NTN1 NUB1 NUP153 NUP214 NUP88 NXN OGT OPTN OSTM1 OTUB1 OTUD5 OTUD7B P2RX7 P2RY14 PAFAH1B1 PAMR1 PANX1 PARP1 PAX5 PCBP3 PDGFB PECAM1 PGLYRP2 PIAS1 PIAS4 PIGR PIK3AP1 PIK3C3 PIK3CG PIK3R4 PIN1 PKHD1L1 PKN1 PLA2G4A PLAA PLAUR PLCG2 PLEC PLK1 PLK3 PLP2 PLTP PLXNC1 POLR3A POLR3B POLR3C POLR3D POLR3E POLR3F POLR3G POLR3H POLR3K POU2AF1 POU2F2 PPARGC1A PPARGC1B PPP4C PRDX6 PRELID1 PRG4 PRKCSH PRKD1 PRMT1 PRNP PROM1 PROS1 PRSS16 PRTN3 PSIP1 PSMA7 PSMB7 PSME1 PSME3 PSTPIP1 PTAFR PTCH1 PTGER4 PTGES2 PTK2 PTK2B PTPN1 PTPN11 PTPRC PURA PXDN RAD21 RAG1 RAG2 RASGEF1B RBCK1 RCOR1 RELA RELB REST RFTN1 RFX1 RFX5 RFXAP RGMB RGS2 RHD RICTOR RIGI RIPK1 RIPK2 RNASEL RNF125 RNF31 RNF41 RPL19 RPS19 RUBCN RUSC1 S100A10 S100A13 S1PR4 SAMHD1 SARM1 SASH3 SBDS SCARA3 SCARB1 SCARB2 SCARF1 SDC4 SEC61A1 SEMA3A SEMA3C SEMA4A SEMA4D SENP2 SERPINC1 SERPINE1 SERPING1 SH2B2 SH2D1A SHARPIN SIGIRR SIGLEC1 SIKE1 SIRT1 SIVA1 SLA2 SLAMF8 SLC15A4 SLC2A11 SLC30A8 SLC35C1 SLC3A2 SLC44A1 SLC7A5 SMAD7 SMARCAL1 SMARCE1 SNCA SNX27 SOCS1 SOCS2 SOCS3 SOCS5 SOCS6 SOCS7 SOD1 SOD3 SP2 SPHK1 SPI1 SPON2 SQSTM1 SREBF2 SRXN1 STAP2 STAT5B STAT6 STIM1 STUB1 STX11 STXBP2 STXBP3 SUGT1 SUMO1 SWAP70 SYNE1 SYP TAB1 TAB2 TACC3 TANK TAP1 TAPBP TAX1BP1 TBK1 TBKBP1 TCF12 TCF3 TCF7 TCN2 TDP2 TECPR1 TEK TENM1 TFE3 TGFBR3 THBS1 THY1 TICAM1 TINAGL1 TLR3 TLR5 TLR7 TMC6 TMED7 TNFAIP3 TNFRSF11A TNFRSF13B TNFRSF1A TNFRSF8 TNFRSF9 TNFSF10 TNFSF11 TNFSF13B TNFSF14 TNFSF8 TNIP1 TOLLIP TOMM70 TRADD TRAF2 TRAF3 TRAF4 TRAF5 TRAF6 TRAFD1 TRAIP TREM2 TRIB2 TRIM23 TRIM25 TRIM28 TRIM32 TRIM62 TRPM2 TSC1 TSPAN7 TSPYL2 TUFM TWIST1 TXNIP TYK2 TYRO3 UBA52 UBE2N UNC13D UNC93B1 UNG USP7 VAMP7 VASN VAV1 VCAM1 VDR VEGFA VIPR1 VTN WASF1 WIPF1 XBP1 XDH XIAP XRCC4 XRCC5 YWHAE YY1 ZBP1 ZC3H12A ZEB1 ZMYND11

Column: supp_evw236_Supplementary_tables.xlsx-Table_S3-Unnamed_5
Caption: Supplementary Data
Genes (119): AAMP ABCE1 ABHD13 ABL1 ACAD8 ADAM10 ADRB2 AFG3L2 AKIRIN2 ALDH6A1 AMFR APP AQP9 BCL2 BCL3 CANX CD40LG CEBPG CFP CHMP4B CNOT2 COPB1 CTNNBL1 CXCR1 CYB5R3 CYB5R4 CYLD DGAT2 DGKZ DNAJB1 EDF1 EIF3A ELK1 EPRS1 EPS8 ERG FHIT FITM2 FNDC3B GALNT2 GP5 GSS GTPBP10 GYS2 HNRNPM HSF1 IKZF5 IL17RD ITFG1 IWS1 KLHL6 KMT5A LSM1 LUC7L2 LYZ MAPK6 METRNL METTL9 MRPL40 MYO6 NBN NFE2L2 NIFK NR1H4 NUBP2 ORMDL2 OSBPL2 OSER1 OTUD5 PAFAH1B1 PAFAH1B2 PAMR1 PCK2 PDHB PHB2 PMPCB POLD3 PON2 PPP4C PPTC7 PRELID1 PRSS16 PSMC5 PSMD10 PSMD2 RABGAP1 RDH12 RNF149 RNF41 RRAGC SCRN3 SEC61A1 SIGLEC1 SLC22A17 SLC25A13 SLC35B2 SMARCA5 SNX30 SOCS6 SPTBN2 SQSTM1 SRP72 STIM1 STK25 TAGLN2 TAP1 TAX1BP1 TFCP2 TOR1AIP1 TPST1 TRIM32 TRPM2 TRUB2 U2AF2 USP7 WBP1L WDR77 XPR1 YME1L1

Column: supp_evw236_Supplementary_tables.xlsx-Table_S7-Unnamed_2
Caption: Supplementary Data
Genes (23): BCL3 C4A C9 CD226 CFI COLEC12 CSF2RB CSF3R CXCR3 FANCA FANCE FOS GRN IL2RB IL4R NFAT5 NUP153 NUP214 PECAM1 SOD1 STXBP3 VDR ZBP1

Column: supp_evw236_Supplementary_tables.xlsx-Table_S9-Table_S9_Variation_in_candidate_balancing_selection_genes_calculated_in_resequenced_population_samples
Caption: Supplementary Data
Genes (11): APP AQP9 BCL3 CD40LG ELK1 IL17RD NBN NFE2L2 SOCS3 SQSTM1 USP7

Column: supp_evw236_Supplementary_tables.xlsx-Table_S10-Unnamed_1
Caption: Supplementary Data
Genes (5): ELK1 IL17RD NBN SOCS3 SQSTM1
